Paper: PMC8097377
Source: Rummagene, which extracts columns of genes from supplementary tables. Genes are given as human symbols even where the study used another organism, and not in the table's order.

Column: EMBR-22-e50781-s003.doc-0-Gene
Caption: MIG‐6 deficiency promotes TCA cycle‐regulating genes, including MDH1B, FH, and SUCLG1 (Figs 3C–E and **EV3**)  Table EV3  Click here for additional data file
Genes (86): ACLY, ACO1, ACO2, AGL, ALDOA, ALDOB, ALDOC, BPGM, CS, DLAT, DLD, DLST, ENO1, ENO2, ENO3, FBP1, FBP2, FH, G6PC1, G6PC3, G6PD, GALM, GBE1, GCK, GPI, GSK3A, GSK3B, GYS1, GYS2, H6PD, HK2, HK3, IDH1, IDH2, IDH3A, IDH3B, IDH3G, LDHA, MDH1, MDH1B, MDH2, OGDH, PC, PCK1, PCK2, PDHA1, PDHB, PDK1, PDK2, PDK3, PDK4, PDP2, PDPR, PFKL, PGAM2, PGK1, PGK2, PGLS, PGM1, PGM2, PGM3, PHKA1, PHKB, PHKG1, PHKG2, PKLR, PRPS1, PRPS1L1, PRPS2, PYGL, PYGM, RBKS, RPE, RPIA, SDHA, SDHB, SDHC, SDHD, SLC2A1, SUCLA2, SUCLG1, SUCLG2, TALDO1, TKT, TPI1, UGP2
